Paper: PMC6881184
Source: Rummagene, which extracts columns of genes from supplementary tables. Genes are given as human symbols even where the study used another organism, and not in the table's order.

Column: EMS84351-supplement-SI_Table_8.xlsx-S8a_Atl2_vs_Mock-Gene_names; EMS84351-supplement-SI_Table_8.xlsx-S8b_ATL3_Dv_vs_Mock-Gene_names; EMS84351-supplement-SI_Table_8.xlsx-S8c_ATL2_vs_CANX_mock-Gene_names; EMS84351-supplement-SI_Table_8.xlsx-Table_S8d_ATL3_vs_CANX_mock-Gene_names; EMS84351-supplement-SI_Table_8.xlsx-Table_S8e_ATL2_DENV_vs_ATL3_DV-Gene_names; and 1 more
Caption: spectrometry to determine proteins associating to ATL2 or ATL3 (Fig. 4a-b; ED Fig. 8a-b; **SI Table 8**)
Genes (1280): GALNS, EBP, PMEPA1, GBA1, ATP5F1A, PFKP, SRP14, PURA, LRRFIP2, B2M, MVP, MRPS35, MRPL44, MTCH2, RBM39, OGFOD3, ABCC1, TNS3, RPL28, NECTIN2, H1-5, AP2S1, CTSB, TIMM50, RPS14, RPS28, RBMS2, LARS1, SEC31A, SPCS3, YAE1, MYH9, PON3, MRPL14, CALR, DNAJA3, MAGT1, TPCN1, ZW10, NPTX1, CEPT1, CLGN, DERL1, MOV10, CD44, GFRA1, SEC61B, SOD1, MRPS28, SLC12A2, MTREX, RPL22, SNRPA, GFPT1, AKAP9, SART3, RBBP6, GSTP1, HNRNPA3, CD151, DSG2, PCBD1, ATAD1, CTSL, MCM6, SEC61G, EIF2S1, TJP1, ACP2, MRPS2, PRSS3, SF3B3, TPM4, ITFG1, AXL, ACTG1, ASAH1, NPC2, PTRH2, SLC25A6, MYBBP1A, TEP1, LAMC1, RNMT, RPS12, SLC7A5, RRP12, HNRNPF, CYP24A1, AHSA1, EGFR, TM9SF3, CSTA, TNRC6A, ATF6, LRRC8A, RPL29, TMEM131, ITGB5, ITM2B, SNRPC, JAG1, TOP1, CSE1L, EIF3D, PCBP1, LRRN2, TMED10, LUC7L3, AGO2, SERPINE2, DDX6, AGO1, RPS15, CACTIN, DCD, VIM, RCN2, AMIGO2, SEC61A1, SCARB1, CTSC, CD320, M6PR, PABPN1, B4GALT4, IGF2BP1, SUMF2, LUC7L2, MGAT5, LIPA, DHX36, TMEM106C, KRAS, NAP1L1, PLA2R1, SEC13, U2AF2, ALG2, PAICS, ABCD3, PTTG1IP, GART, MRPL4, CEMIP2, ABCF2, PIGS, SNU13, NAGLU, RARS1, ATL3, SFXN1, SEMA4D, U2SURP, IGF2BP3, NAGA, SMPD1, COMT, ABCC3, FAR1, PSMD2, EIF3I, CLTA, HNRNPM, TMEM9, EIF3G, PPIG, AZGP1, RPL35A, PYCR3, IGF1R, AKR1C3, RPL12, UBAP2, SRSF5, MYO5A, BOLA2, TOR1B, MRPS22, NECTIN3, RPS25, PBXIP1, PSMD14, NONO, BAG4, SLC4A7, GTPBP4, KIAA1217, STRA6, SCPEP1, PGRMC2, SDHA, SEL1L3, PLXND1, PIGX, B4GALT5, ALDH3A1, DCBLD1, NDUFA9, PRKCSH, FCGBP, SFXN3, CHST10, NUDT21, MYO1C, EBNA1BP2, BLMH, HTRA2, RPS20, SPPL2B, IL17RA, CXCL5, LBR, CADM1, ITGA6, SLC3A2, MRPL15, ACACA, POGLUT3, BRIX1, BAG2, SHMT2, HSPA8, LPP, AKR1D1, SEMA4C, NTPCR, SLC39A14, LRRC8C, BMPR1B, SMARCB1, RPS5, PRPF40A, RAI14, MYH14, MCM7, MYO1E, EMC1, ATRN, DKC1, LPCAT3, SLC27A4, UQCRH, PON2, DDX24, SH3BP4, FKBP10, ERGIC1, SRSF3, PSMC5, NPC1, NSUN2, MRPS25, GOLT1B, DDB1, RPS11, EWSR1, OPA1, YBX3, SLC4A2, ITM2C, FGFR1, STIM1, BSG, MAN2B1, ADAR, SPATS2L, PRP4K, HSPA13, HMGN2, RPS13, GPR108, STT3B, FOXRED2, PSMD12, LGR4, EXT1, DNAJC11, SCARB2, RPL10, TGFB1, RTN4, TMEM67, H1-0, ACTN1, DHX37, MRPS7, SYNCRIP, GUSB, TMX4, COPB1, TMX1, PACC1, QPCT, MR1, CCT8, HSPB1, PRSS23, CPQ, HLA-A, SLIT2, SLC25A12, RPL23, HSPD1, ITGA1, SLC1A5, HLA-DMB, DDX5, COQ8B, RCC2, RDH11, GPATCH1, RPL18A, MYO1B, CHCHD3, MT-CO2, POMT2, MYORG, CAVIN1, PFN2, PSMD1, ACTBL2, G3BP1, GRB2, IDS, GCNT3, NUP210, EIF3A, MSH6, APMAP, VRK2, AGO3, FN3KRP, MRPS23, PNN, PTPRU, S100A6, LAMB2, LAMC2, RPS18, MRPL21, MISP, WNT7B, CS, SUSD2, HADHA, CACNA1C, ERBB2, CAPZA2, ATP6AP2, SSB, ANTXR1, KLHL22, S100A4, ILF3, PDXK, FUCA2, HSPA2, DDX46, B4GALT3, ELAVL1, FUBP3, NPM1, RPN1, C1R, MRPL50, ENO1, B3GNT3, MTHFD1, RPS17, CFL1, TWSG1, GLMP, RPL10A, LOXL2, SLC25A4, CWC25, SF3B2, IFIT2, CD70, CLPTM1, CAPZA1, ATAT1, NOP2, SNRPD3, CNGA2, GNB2, RBBP7, PHGDH, PCNA, WDR1, CNNM3, DSP, MLEC, ERGIC3, B4GALT1, AHNAK, FUS, PKD2, ALDH3A2, SEMA3C, DDX27, CD38, KRT18, EXT2, ACSL3, SDF2L1, RPL23A, CHP1, PSMD9, MSI2, USP10, SRSF9, NARS1, SRRM1, FAU, SF3B6, NQO1, SLC25A5, PLBD2, NCBP1, RPL21, LUC7L, SRPK1, CASP14, DDX47, ERP44, RPL35, SF3B1, LRRC59, HACL2, SNRPE, CRTAP, SPTLC1, OS9, NAGPA, SURF4, PPP1R9A, R3HDM1, SEC24A, PDIA3, HSD17B11, PDCD6IP, HSPA5, PHB1, NUFIP2, TLN1, MYL6B, CTSZ, TUBB3, SLC39A8, LIMCH1, ANXA4, TMEM256, RPL27, ARSD, TECR, TCP1, IDUA, HNRNPL, TUFM, TCOF1, SLC25A3, MCU, GXYLT1, LGMN, ST6GAL2, RSL1D1, UXS1, RPL6, SERBP1, PLXNB2, ARPC3, IL27RA, SYPL1, AP2A1, PIGT, SNRPD1, FKBP11, PKM, TOR1AIP1, MGRN1, RPS6, CCT5, ARSK, VDAC3, HGSNAT, SREK1IP1, SSR4, ERLIN1, LPCAT1, PLEC, CTNNA1, DPM3, RTN4RL2, RPS3, EVA1C, PTBP1, HSD17B12, MGST1, CIRSR, AKR1B1, COPG2, DHX30, SULF2, HSP90B1, ATRAID, PYGB, HNRNPDL, FBXO21, PLD5, CNOT12, RPS2, DPM1, MGAT5B, CPT1A, SERPINE1, CLIC1, H1-2, SLC12A9, ALDOA, PHB2, ZC3HAV1, SEC24B, MGST3, CYBA, XXYLT1, BANF1, MACROH2A1, PSMD7, MYL6, NUP155, IMMT, TCHH, TMEM109, RPS15A, PTGES, TMCO1, CKAP4, TAF15, GCN1, ASNS, TIAL1, MFGE8, ATP2A2, COPE, YWHAQ, PARP4, CLU, TUBA1C, SND1, SCD5, DDX21, SLIT3, NIFK, TOR1AIP2, NCSTN, CTSF, NOP56, LGALS3BP, FZD6, RPL13, B3GNT2, SPTBN1, NUP93, NIBAN3, ATF6B, PDIA6, RPSA, PPT1, COXFA4, FSTL1, CD46, TUSC3, THBD, NTRK3, TRIM21, MRC2, AKR1B10, XRN2, RBM17, FUCA1, TRAM1, HNRNPK, RNF130, EFTUD2, CPSF6, STING1, RPLP2, PTGS2, TNRC6C, MEGF8, DDX18, ITGB1, ERMP1, NAGK, S100A10, TMEM106B, COXFA4L3, RPS16, SMC4, TMTC3, GABRA5, CCT3, NSFL1C, LAMB1, YLPM1, LRPPRC, ARF4, TMEM259, HNRNPH3, C1QBP, IMPDH2, MRPL49, PLAUR, RPL8, DDOST, HAVCR1, TRA2B, RPS29, NUCLEOLIN, HEXB, CTSA, ACOT9, DNAJA2, EMD, TNFAIP2, PTPRJ, PSMC6, XRCC6, CNTN1, RPL36, EEF1G, FASN, SLC16A3, ITGA5, TIMMDC1, RPL3, DNAJB11, FRMD4A, UGGT2, RUVBL1, CSRP1, SDHB, NKRF, SLC38A2, DDX41, EVC2, PIGG, TCTN2, HNRNPA2B1, SLC25A11, KATNAL2, DIPK2A, CRIM1, FAM234A, TXNDC5, UPF1, PSMC1, HTATIP2, CP, SEMA4B, QPCTL, ITGA3, TBL2, ARGLU1, ATP6AP1, HSPA9, NCEH1, DARS1, EPRS1, UNC45A, TPP1, CCT2, TMEM219, NDST1, C1orf35, PRKDC, RBPMS, SLC2A1, RNF149, WLS, PSME2, FZD2, RPL30, ADGRG6, CTPS1, RCN1, ARSL, LASP1, RPL32, KPNB1, TUBB4A, MYO1D, GLG1, TUBB8, PTPRK, OXA1L, SREK1, YWHAE, LMAN2, IQGAP1, CNN3, SPINT2, XRCC5, CLTC, IDH2, AKR1C1, TCIRG1, SCD, MRPL47, TGFB2, ERAP1, ADAM9, GHSR, SSR1, YBX1, NOP58, HSP90AA1, PTPRM, PTPN11, RPL31, RPL38, AARS2, MEMO1, RCE1, DERL2, CCT6A, SEC23B, ARPC2, TNPO1, LRP10, RPL19, MAT2A, GAPDH, SNRPD2, UGDH, SRM, ACTR3, H4C1, TPBG, CCN1, PPP1CC, HERC5, CACNA2D1, SLC39A10, OSTC, NKAP, B3GALT5, RNH1, GALK1, GBE1, CCT4, TM9SF2, GALNT5, FHL2, DSTN, ASPH, ARCN1, TUBB4B, LRFN3, ATP1B3, B4GALNT1, ARL1, RPL37A, BACE2, TPST2, CNNM4, PPIA, TRA2A, PROCR, FIP1L1, RPS27, SLC6A6, LMNA, P4HA3, TWF1, TPM1, GAA, BTN2A1, RRBP1, LRIG2, TMPO, ANO6, CALU, SUN2, CHPF2, CA12, VKORC1L1, DNASE2, RPS8, CTTN, PLXNA3, MRPL20, ALYREF, PDIA4, SGPL1, RALY, ELOB, SLC12A7, SVIL, SNRNP200, SERPINH1, DNAJA1, P4HA2, U2AF1, OSMR, MLLT11, ATP5F1C, ICAM1, EBI3, RPL9, YWHAZ, SLC25A1, DPP7, WDR83, ACLY, CD109, IPO7, RPL15, PRPF19, FABP5, APOD, INSR, ANXA1, RPL26, EPDR1, POLR2C, DHX8, NOLC1, GPC1, COPA, PGAP6, RPL7A, SLC35F6, NHLRC3, CHST14, SGSH, FKBP4, G6PD, MIF, S100A11, LDHA, IPO5, OLFML2A, VMP1, RP9, ABCA2, CTSD, FN1, MELTF, OASL, LMO7, CDH2, SUB1, RPL7, SNRPF, MATR3, SAMM50, STAU2, ST3GAL4, ERLEC1, SMAD7, SORL1, EEF1D, GNS, VCP, CNTNAP3, IARS1, SLC22A3, DDX1, MAN2B2, PSMD13, HSPA4L, RNF185, ITGAV, PDCD2L, SLC25A13, PTGES3, SUSD1, CHLSN, ATP5F1B, DAZAP1, FLII, EIF2S2, GGCX, ANKRD46, LPGAT1, FLNB, CFL2, PAFAH1B3, TPM3, LACTB, TARDBP, TPP2, TOP2A, CAPZB, MAPK1IP1L, TXN, IGFBP4, RBM25, BLVRB, PLOD1, SPTAN1, TFRC, MRPL23, PGD, CHPF, MRPS27, RAF1, SCARA3, QSOX1, MTHFD2, UGGT1, FARSA, HMGA1, MRPL22, PCYOX1, TGFBR1, H2BC14, GGH, ERP29, RTRAF, CANX, HNRNPAB, SCARA5, SEL1L, PAWR, PRDX4, ARID1A, RPL5, LAMP1, NRCAM, AUP1, HNRNPUL1, CNTNAP3B, AHCY, RPS27L, RPLP1, GLA, MYO18A, IL6ST, HYOU1, MRPS14, ARSB, HKDC1, TTC13, CD55, G3BP2, FHL3, PAPPA, SLC27A2, ATP1B1, PTGFRN, GSR, SEC23A, CELSR1, ITGB6, EEF2, GPAA1, GDI2, DHX15, RPL11, PCMT1, CCDC80, PGAM5, DAP3, TNFRSF1A, RFC3, S100A9, TIMP1, SKIC2, ITGA11, PCBP2, LAMB3, FAM120A, STAT1, HSBP1, SNRNP70, CHST3, PPM1G, ILF2, DPF2, FILIP1L, VDAC1, DPYSL2, EIF3L, EIF3B, FBL, CAPRIN1, TARS1, LNPEP, SMC1A, CNTNAP1, TFG, SEC16A, CAT, GPD2, RACK1, CAND1, PSAP, SIPA1L3, SLC38A9, RPS9, SRSF1, GMPS, DHX57, ST3GAL5, OLFML3, CDCP1, PRMT1, POMT1, TUBB, EIF3E, HNRNPU, PSMC2, RHBDF2, ACTB, ADAM23, MYO6, SF3A3, MT-ATP6, GLB1, NCLN, P4HB, HFE, CERCAM, MCM3, HINT1, ALDH1A1, UTP18, HNRNPH1, ADAM17, UGT1A9, ACP1, ARL6IP4, NAMPT, ST8SIA4, PRDX6, C1RL, HM13, HLA-B, LARP1, GNB1, DHCR7, AP2M1, NID2, TCTN3, EEF1B2, BST1, AIMP2, MRPS9, ZNF326, PRCP, RPS7, TMEM41B, SPTBN2, MYO5C, ANXA11, TAPBP, TUBA4A, DAD1, RPL4, TMEM33, PSMD6, SRSF11, SF1, STAU1, USP15, HSP90AB1, KHSRP, CARM1, ABHD12, SEC24C, EIF4G1, IGF2R, ATP5MK, TKT, ITPRIP, FLNA, PGAP1, ALCAM, DCBLD2, MRPS18B, HNRNPR, EPHX1, FTSJ3, ATXN2L, TSPAN14, HNRNPA0, PPP1R9B, DMD, CLTB, TMEM87A, RPL27A, PCYOX1L, ENTPD6, LRP1, MST1R, LAMA5, H1-4, CDC50A, UCHL1, GLT8D1, FAF2, TOP2B, MPRIP, TGM2, ITGA2, GRN, HNRNPD, RPL24, DAB2, LMNB1, ADAM15, RCBTB1, SIAE, RTCB, PTPRB, RPS3A, RAN, GPX8, CREG1, RHOF, QSOX2, SMARCE1, KHDRBS1, GRWD1, XPO1, AIFM1, RUVBL2, MYRF, TGFBI, H1-10, GADD45GIP1, IGFBP1, VDAC2, SFSWAP, TUBA1B, ERO1A, DDX17, RPS24, AARS1, PPIB, PIGN, ESYT2, RPL26L1, NPTXR, SRRM2, EIF5B, TMOD3, FZD8, ADAM10, ATP5PO, LAMP2, SGCB, STT3A, SCAMP3, AKAP8, MYH10, SQSTM1, HYAL2, HACD3, HADHB, AFDN, PLAU, CLPTM1L, RPL34, LRPAP1, SQOR, TIA1, TOLLIP, LSM14A, PDCD6, PSMC3, MET, APOBEC3C, NRP2, RPL14, PABPC4, ARPC5L, HNRNPH2, MMGT1, ACTR2, ERH, KIF14, SNX9, PRPF39, HLA-DMA, CPSF7, CPD, GANAB, RBM14, CHST12, TMED9, TUBB6, SGCD, CORO1C, RPS4X, CCPG1, RPS23, EEA1, ALDOC, NAAA, SYNE1, PTCD3, ATP5IF1, ETF1, SUN1, TAGLN2, COLGALT1, POFUT4, NETO2, GNPTAB, TNRC6B, DNAJC10, DBN1, NXPE3, ARPC1B, CFB, VKORC1, MAP7, PSMD11, TOR1A, RPL18, MBOAT7, PGK1, AGRN, LDHB, DHX9, PUF60, NT5E, PLOD2, NME1, TM2D3, KPNA2, SRSF7, COPB2, EDEM2, RPN2, ITGB4, SLC16A1, FADS2, TTC17, SFPQ, HSPH1, ZCCHC17, GLIPR1, CAD, TBC1D32, NRP1, RBM8A, MOGS, RPS19, PLD3, SLC44A1, SRP9, MRPS34, TXNDC15, LRP12, H2BC17, GSN, PRDX1, SLC25A10, RANGAP1, MAN2A1, CCT7, GNPTG, LGALS1, ACTN4, UBA1, DYNC1H1, ADGB, ECE1, RTN3, ATL2, LMF2, TSLIG3A, NEU1, PIGO
